Paper: PMC6949964
Gene lists read by software from the paper's tables and supplementary files (Rummagene). Names were converted to human gene symbols, whatever the organism studied; row order is not kept.

Column: toxins-11-00694.nxml--Symbol
Caption: the differentially regulated transcripts with fold changes >2 in α-MMC-treated sample are shown in **Table 1**  Profiling of recombinant α-MMC-induced inflammatory responses using inflammatory and autoimmunity PCR Array. THP-1 cells were treated with vehicle control, α-MMC (40 μg/mL) or LPS (1 μg/mL) for 24 h. Results are shown as the fold-change compared to control group. The upregulated genes with fold change >2 are shown. N/A = fold change <2. Results are representative of two independent experimentsGene NameαMMCBCL6C3C3AR1CCL11CCL13CCL16CCL19CCL2CCL3CCL4CCL5CCL7CCL8CCR4CCR7CD14CD40CSF1CXCL1CXCL10CXCL2CXCL3CXCL6CXCL9FASLGIFNGIL10IL15IL17AIL1AIL1BIL1R1IL1RNIL22IL23AIL6CXCL8IL9LTALTBLY96MYD88NFKB1PTGS2RIPK2SELETLR1TLR3TLR6TLR7TNF
Genes (51): C3, C3AR1, CCL11, CCL3, PTGS2, CXCL10, CD14, RIPK2, IL15, IL17A, FASLG, CXCL1, NFKB1, BCL6, IL6, IL1RN, IL10, IL1A, LY96, CCL7, IL1R1, TNF, IFNG, IL9, SELE, CXCL8, CCL16, MYD88, CCL13, CXCL2, TLR3, CCL5, CXCL9, LTA, IL22, LTB, CXCL3, TLR1, CSF1, CCL4, CCL19, TLR7, IL23A, CD40, CCL8, CXCL6, CCR7, IL1B, CCR4, TLR6, CCL2
